Source: Rummagene, which extracts columns of genes from supplementary tables. Genes are given as human symbols even where the study used another organism, and not in the table's order.

Genes (80): ATL2 BAZ1B BMPR2 CCM2 CCNY CDC27 CDK13 CEP85L CIPC CNOT1 CNTFR COPG2 CPNE3 CREBBP DDX3X DIP2C DMD DYRK1A EIF4ENIF1 EML4 ERAS FAF1 FAM168B FOXR2 GDI2 GMDS GOSR1 GRIA3 GSK3B IFNG IGSF8 JAK2 JMY KAT7 KDM6A KLF13 MAEA MANBAL MAP3K4 MARK2 MYCN NF1 NF2 NPEPPS NR1D2 P4HB PABPC1L PCDH10 PICALM PLEKHB2 POLR2D PPP2R2A PPP6R3 PRDX1 PSMC1 PTCH1 PTEN PTPN14 RAB12 RAB2A SEC24B SEC63 SETD5 SMC1A SNTN SPAG9 SPPL3 SRGAP2 STAG2 STRN3 TAOK1 TOP2B TRIP10 TRIP12 TXNDC11 UBE2L3 ZBTB10 ZNF217 ZNF521 ZSWIM6
Column: NIHMS474979-supplement-2.xlsx-Supp_Table_4-Unnamed_1

Genes (81): ATL2 BAZ1B BMPR2 CCM2 CCNY CDC27 CDK13 CDKN2A CEP85L CIPC CNOT1 CNTFR COPG2 CPNE3 CREBBP DDX3X DIP2C DMD DYRK1A EIF4ENIF1 EML4 ERAS FAF1 FAM168B FOXR2 GDI2 GMDS GOSR1 GRIA3 GSK3B IFNG IGSF8 JAK2 JMY KAT7 KDM6A KLF13 LTAP1 MAEA MANBAL MAP3K4 MARK2 MYCN NF1 NF2 NPEPPS NR1D2 P4HB PABPC1L PCDH10 PICALM PLAA PLEKHB2 PPP2R2A PPP6R3 PRDX1 PSMC1 PTCH1 PTEN PTPN14 RAB12 RAB2A SEC24B SEC63 SETD5 SMC1A SNTN SPAG9 SRGAP2 STAG2 STRN3 TAOK1 TOP2B TRIP10 TRIP12 TXNDC11 UBE2L3 ZBTB10 ZNF217 ZNF521 ZSWIM6
Column: NIHMS474979-supplement-2.xlsx-Supp_Table_5-Unnamed_0

Genes (67): ATL2 BAZ1B BMPR2 CCM2 CDC27 CDKN2A CIPC CNOT1 CNTFR COPG2 CREBBP DDX3X DIP2C EIF4ENIF1 EML4 ERAS FAF1 FAM168B GDI2 GMDS GOSR1 GRIA3 GSK3B IGSF8 JAK2 JMY KLF13 MAEA MANBAL MAP3K4 MARK2 MYCN NF1 NF2 NPEPPS NR1D2 P4HB PABPC1L PCDH10 PICALM PLAA PLEKHB2 POLR2D PPP2R2A PRDX1 PSMC1 PTCH1 PTEN PTPN14 RAB12 RAB2A SEC24B SEC63 SETD5 SMC1A SPAG9 STAG2 STRN3 TAOK1 TOP2B TRIP10 TRIP12 TXNDC11 UBE2L3 ZBTB10 ZNF217 ZNF521
Column: NIHMS474979-supplement-2.xlsx-Supp_Table_6-Supplementary_Table_6_CpG-IS_methylation_analysis

Genes (82): ATL2 BAZ1B BMPR2 CAAP1 CCM2 CCNY CDC27 CDK13 CDKN2A CEP85L CIPC CNOT1 CNTFR COPG2 CPNE3 CREBBP DDX3X DIP2C DMD DYRK1A EIF4ENIF1 EML4 ERAS FAF1 FAM168B FOXR2 GDI2 GMDS GOSR1 GRIA3 GSK3B IFNG IGSF8 JAK2 JMY KAT7 KDM6A KLF13 MAEA MANBAL MAP3K4 MARK2 MYCN NF1 NF2 NPEPPS NR1D2 P4HB PABPC1L PCDH10 PICALM PLAA PLEKHB2 PPP2R2A PPP6R3 PRDX1 PSMC1 PTCH1 PTEN PTPN14 RAB12 RAB2A SEC24B SEC63 SETD5 SMC1A SNTN SPAG9 SPPL3 SRGAP2 STAG2 STRN3 TAOK1 TOP2B TRIP10 TRIP12 TXNDC11 UBE2L3 ZBTB10 ZNF217 ZNF521 ZSWIM6
Column: NIHMS474979-supplement-2.xlsx-Supp_Table_7-Supplementary_Table_7_COSMIC_database_analysis_of_CIS-associated_genes; nihms474979.nxml--Human_Homolog
Caption: (td-CIS) and gene centric CIS (gCIS) analyses (See methods for details, Supplementary Data 1–2, **Table 1**)  List of grade 3 PNST CISsThis table is a combined list of CISs identified by the tdCIS method and the gCIS method. Twenty-two CIS were identified by both statistical analyses independently. p-values and q-values were generated as described by Sarver et al. 2012 and Brett et al. 2011. Prediction on gene function indicates if the T2/Onc insertion would cause transcriptional activation of a gene (“Drive” and “Drive N-terminal Truncation) or disrupt gene transcription (“Disrupt”) based on position and orientation of T2/Onc insertion to gene transcriptionNF1PTENSTAG2TAOK1SRGAP2FAF1CREBBPDYRK1ASPAG9PPP6R3BMPR2CDK13CCNYCOPG2ERASC6orf204JAK2SEC63FOXR2CNOT1-BAZ1BCDC27PCDH10TOP2BPLAAZNF521GDI2GMDSGSK3BPICALMGRIA3JMYNF2DIP2CDMDZSWIM6KDM6AEML4TRIP12NPEPPSPTPN14SETD5SMC1ASTRN3C9orf82CPNE3EIF4ENIF1MAP3K4PPP2R2APTCH1RAB2ASEC24BSPPL3ATL2FAM168BMAEAMARK2SHFM1TXNDC11UBE2L3CCM2CNTFRGOSR1KLF13KAT7NR1D2PLEKHB2RAB12ZBTB10ZNF217KIAA1737CDKN2ADDX3XMANBALMYCNPABPC1LPRDX1PSMC1SNTNIFNGIGSF8MIR206MIR99AP4HBTRIP10

Genes (20): BAZ1B BMPR2 CCNY CDK13 CEP85L COPG2 CREBBP DYRK1A FAF1 GSK3B JAK2 JMY NF1 PICALM PPP6R3 PTEN SPAG9 SRGAP2 STAG2 TOP2B
Column: NIHMS474979-supplement-2.xlsx-Supp_Table_10-Unnamed_0

Genes (20): BAZ1B CCNY CDK13 CEP85L CREBBP DYRK1A GDI2 GSK3B JAK2 JMY KANSL1 NF1 NF2 PPP6R3 PTEN SEC63 SPAG9 SRGAP2 TAOK1 TOP2B
Column: NIHMS474979-supplement-2.xlsx-Supp_Table_10-Unnamed_1

Genes (28): BAZ1B CAAP1 CDC27 CPNE3 DIP2C DMD EIF4ENIF1 EML4 GDI2 GMDS GRIA3 GSK3B JMY KDM6A MAP3K4 NF2 NPEPPS PCDH10 PICALM PLAA PTPN14 SETD5 SMC1A STRN3 TOP2B TRIP12 ZNF521 ZSWIM6
Column: nihms474979.pdf-2-Unnamed_5

Genes (26): ATL2 CCM2 CDKN2A CIPC CNTFR DDX3X FAM168B GOSR1 KAT7 KLF13 MAEA MANBAL MARK2 MYCN NR1D2 PLEKHB2 PPP2R2A PTCH1 RAB12 RAB2A SEC24B SPPL3 TXNDC11 UBE2L3 ZBTB10 ZNF217
Column: nihms474979.pdf-4-Unnamed_5

Genes (6): CPA2 CPA4 CPA5 KLF14 KLHDC10 TMEM209
Column: NIHMS474979-supplement-1.pdf-68-RN5S245_ZC3HC1
Caption: wildtype or tumor pre-disposing backgrounds following Cnp-Cre induction in Schwann cells and their precursors (**Supplementary Fig. 1a**)

Genes (6): CDC37L1 INSL4 PDCD1LG2 PLGRKT RCL1 SPATA6L
Column: NIHMS474979-supplement-1.pdf-69-Unnamed_6
Caption: wildtype or tumor pre-disposing backgrounds following Cnp-Cre induction in Schwann cells and their precursors (**Supplementary Fig. 1a**)

Genes (6): CALML3 FBH1 IL2RA NET1 TASOR2 UCN3
Column: NIHMS474979-supplement-1.pdf-70-Unnamed_4
Caption: wildtype or tumor pre-disposing backgrounds following Cnp-Cre induction in Schwann cells and their precursors (**Supplementary Fig. 1a**)

Genes (7): ASB13 CALML5 GDI2 IL15RA PFKFB3 RBM17 TUBAL3
Column: NIHMS474979-supplement-1.pdf-70-Unnamed_5
Caption: wildtype or tumor pre-disposing backgrounds following Cnp-Cre induction in Schwann cells and their precursors (**Supplementary Fig. 1a**)

Genes (7): ATL3 FLRT1 LGALS12 PLAAT2 RPS6KA4 SLC22A9 ZFTA
Column: NIHMS474979-supplement-1.pdf-71-Unnamed_1
Caption: wildtype or tumor pre-disposing backgrounds following Cnp-Cre induction in Schwann cells and their precursors (**Supplementary Fig. 1a**)

Genes (7): MACROD1 MARK2 PLAAT3 PLAAT4 PLAAT5 RTN3 SPINDOC
Column: NIHMS474979-supplement-1.pdf-71-Unnamed_2
Caption: wildtype or tumor pre-disposing backgrounds following Cnp-Cre induction in Schwann cells and their precursors (**Supplementary Fig. 1a**)

Genes (8): C11orf24 CHKA CPT1A GAL KMT5B LRP5 PPP6R3 TESMIN
Column: NIHMS474979-supplement-1.pdf-71-OR7E1P
Caption: wildtype or tumor pre-disposing backgrounds following Cnp-Cre induction in Schwann cells and their precursors (**Supplementary Fig. 1a**)

Paper: PMC3695033
